Source: Rummagene, which extracts columns of genes from supplementary tables. Genes are given as human symbols even where the study used another organism, and not in the table's order.

Genes (35): ADORA2A, ADRA1A, ADRA2A, ADRB1, ADRB2, AR, AVPR1A, CCKAR, CHRM1, CHRM2, CHRM3, CNR1, CNR2, DRD1, EDNRA, HRH1, HRH2, HTR1A, HTR1B, HTR2A, HTR2B, HTR3A, INSR, KDR, LCK, MAOA, MT-CO1, MT-CO2, OPRD1, OPRK1, OPRM1, PDE3A, ROCK1, SLC6A3, SLC6A4
Column: jm3c00155_si_002.xlsx-SAFETYScan-Assay_Target
Caption: jm3c00155_si_002.xlsx

Genes (359): AAK1, ABL2, ACVR1, ACVR1B, ACVR2A, ACVR2B, ACVRL1, AKT1, AKT2, AKT3, ALK, ANKK1, AURKA, AURKB, AURKC, AXL, BLK, BMP2K, BMPR1A, BMPR1B, BMPR2, BMX, BRAF, BRSK1, BRSK2, BTK, BUB1, CAMK1, CAMK1D, CAMK1G, CAMK2A, CAMK2B, CAMK2D, CAMK2G, CAMK4, CAMKK1, CAMKK2, CASK, CDC42BPA, CDC42BPB, CDC42BPG, CDK11A, CDK11B, CDK13, CDK14, CDK15, CDK16, CDK17, CDK18, CDK2, CDK3, CDK4, CDK5, CDK7, CDK8, CDK9, CDKL1, CDKL2, CDKL3, CDKL5, CHEK1, CHEK2, CHUK, CILK1, CIT, CLK1, CLK2, CLK3, CLK4, COQ8A, COQ8B, CSF1R, CSK, CSNK1A1, CSNK1A1L, CSNK1D, CSNK1E, CSNK1G1, CSNK1G2, CSNK1G3, CSNK2A1, CSNK2A2, DAPK1, DAPK2, DAPK3, DCLK1, DCLK2, DCLK3, DDR1, DDR2, DMPK, DSTYK, DYRK1A, DYRK1B, DYRK2, EGFR, EIF2AK1, EIF2AK2, EPHA1, EPHA2, EPHA3, EPHA4, EPHA5, EPHA6, EPHA7, EPHA8, EPHB1, EPHB2, EPHB3, EPHB4, EPHB6, ERBB2, ERBB3, ERBB4, ERN1, FER, FES, FGFR1, FGFR2, FGFR3, FGFR4, FGR, FLT1, FLT3, FLT4, FRK, FYN, GAK, GRK1, GRK2, GRK3, GRK4, GRK7, GSK3A, GSK3B, HASPIN, HCK, HIPK1, HIPK2, HIPK3, HIPK4, HUNK, IGF1R, IKBKB, IKBKE, INSR, INSRR, IRAK1, IRAK3, IRAK4, ITK, KDR, KIT, LATS1, LATS2, LCK, LIMK1, LIMK2, LRRK2, LTK, LYN, MAK, MAP2K1, MAP2K2, MAP2K3, MAP2K4, MAP2K5, MAP2K6, MAP2K7, MAP3K1, MAP3K10, MAP3K11, MAP3K13, MAP3K15, MAP3K19, MAP3K2, MAP3K20, MAP3K3, MAP3K4, MAP3K5, MAP3K6, MAP3K9, MAP4K1, MAP4K2, MAP4K3, MAP4K4, MAP4K5, MAPK1, MAPK10, MAPK15, MAPK3, MAPK7, MAPK8, MAPK9, MAPKAPK2, MAPKAPK5, MARK1, MARK2, MARK3, MARK4, MAST1, MATK, MELK, MERTK, MET, MINK1, MKNK1, MKNK2, MST1, MST1R, MTOR, MUSK, MYLK, MYLK2, MYLK4, MYO3A, MYO3B, NEK1, NEK10, NEK11, NEK2, NEK3, NEK4, NEK5, NEK6, NEK7, NEK9, NIM1K, NLK, NTRK1, NTRK2, NTRK3, NUAK1, NUAK2, OSR1, PAK1, PAK2, PAK3, PAK4, PAK5, PAK6, PDGFRA, PDGFRB, PDPK1, PHKG1, PHKG2, PI4KB, PIK3C2B, PIK3C2G, PIK3C3, PIK3CA, PIK3CB, PIK3CD, PIK3CG, PIKFYVE, PIM1, PIM2, PIM3, PIP4K2B, PIP4K2C, PIP5K1A, PIP5K1C, PKMYT1, PKN1, PKN2, PLK1, PLK2, PLK3, PLK4, PRKCD, PRKCE, PRKCH, PRKCI, PRKCQ, PRKD1, PRKD2, PRKD3, PRKG1, PRKG2, PRKX, PTK2, PTK2B, PTK6, RAF1, RET, RIOK1, RIOK2, RIOK3, RIPK1, RIPK2, RIPK4, ROCK1, ROCK2, ROS1, RPS6KB1, SBK1, SGK1, SGK2, SGK3, SIK2, SIK3, SLK, SNRK, SRC, SRMS, SRPK1, SRPK2, SRPK3, STK10, STK11, STK16, STK17A, STK17B, STK24, STK25, STK26, STK3, STK32A, STK32B, STK32C, STK33, STK35, STK36, STK38L, STK39, SYK, TAOK1, TAOK2, TAOK3, TBK1, TEC, TEK, TESK1, TGFBR1, TGFBR2, TIE1, TLK1, TLK2, TNIK, TNK1, TNK2, TNNI3K, TRPM6, TSSK1B, TSSK3, TTK, TXK, TYRO3, ULK1, ULK2, ULK3, VRK2, WEE1, WEE2, WNK1, WNK2, WNK3, WNK4, ZAP70
Column: jm3c00155_si_002.xlsx-KINOMEscan_scanMAX_panel-DiscoveRx_Gene_Symbol
Caption: jm3c00155_si_002.xlsx

Genes (389): AAK1, ABL1, ABL2, ACVR1, ACVR1B, ACVR2A, ACVR2B, ACVRL1, AKT1, AKT2, AKT3, ALK, ANKK1, AURKA, AURKB, AURKC, AXL, BLK, BMP2K, BMPR1A, BMPR1B, BMPR2, BMX, BRAF, BRSK1, BRSK2, BTK, BUB1, CAMK1, CAMK1D, CAMK1G, CAMK2A, CAMK2B, CAMK2D, CAMK2G, CAMK4, CAMKK1, CAMKK2, CASK, CDC42BPA, CDC42BPB, CDC42BPG, CDK11A, CDK11B, CDK13, CDK14, CDK15, CDK16, CDK17, CDK18, CDK19, CDK2, CDK3, CDK4, CDK5, CDK7, CDK8, CDK9, CDKL1, CDKL2, CDKL3, CDKL5, CHEK1, CHEK2, CHUK, CILK1, CIT, CLK1, CLK2, CLK3, CLK4, COQ8A, COQ8B, CSF1R, CSK, CSNK1A1, CSNK1A1L, CSNK1D, CSNK1E, CSNK1G1, CSNK1G2, CSNK1G3, CSNK2A1, CSNK2A2, DAPK1, DAPK2, DAPK3, DCLK1, DCLK2, DCLK3, DDR1, DDR2, DMPK, DSTYK, DYRK1A, DYRK1B, DYRK2, EGFR, EIF2AK1, EIF2AK2, EIF2AK4, EPHA1, EPHA2, EPHA3, EPHA4, EPHA5, EPHA6, EPHA7, EPHA8, EPHB1, EPHB2, EPHB3, EPHB4, EPHB6, ERBB2, ERBB3, ERBB4, ERN1, FER, FES, FGFR1, FGFR2, FGFR3, FGFR4, FGR, FLT1, FLT3, FLT4, FRK, FYN, GAK, GRK1, GRK2, GRK3, GRK4, GRK7, GSK3A, GSK3B, HASPIN, HCK, HIPK1, HIPK2, HIPK3, HIPK4, HUNK, IGF1R, IKBKB, IKBKE, INSR, INSRR, IRAK1, IRAK3, IRAK4, ITK, JAK1, JAK2, JAK3, KDR, KIT, LATS1, LATS2, LCK, LIMK1, LIMK2, LRRK2, LTK, LYN, MAK, MAP2K1, MAP2K2, MAP2K3, MAP2K4, MAP2K5, MAP2K6, MAP2K7, MAP3K1, MAP3K10, MAP3K11, MAP3K12, MAP3K13, MAP3K14, MAP3K15, MAP3K19, MAP3K2, MAP3K20, MAP3K3, MAP3K4, MAP3K5, MAP3K6, MAP3K7, MAP3K9, MAP4K1, MAP4K2, MAP4K3, MAP4K4, MAP4K5, MAPK1, MAPK10, MAPK11, MAPK12, MAPK13, MAPK14, MAPK15, MAPK3, MAPK4, MAPK6, MAPK7, MAPK8, MAPK9, MAPKAPK2, MAPKAPK5, MARK1, MARK2, MARK3, MARK4, MAST1, MATK, MELK, MERTK, MET, MINK1, MKNK1, MKNK2, MST1R, MTOR, MUSK, MYLK, MYLK2, MYLK3, MYLK4, MYO3A, MYO3B, NEK1, NEK10, NEK11, NEK2, NEK3, NEK4, NEK5, NEK6, NEK7, NEK9, NLK, NTRK1, NTRK2, NTRK3, NUAK1, NUAK2, OXSR1, PAK1, PAK2, PAK3, PAK4, PAK5, PAK6, PDGFRA, PDGFRB, PDPK1, PHKG1, PHKG2, PI4KB, PIK3C2B, PIK3C2G, PIK3C3, PIK3CA, PIK3CB, PIK3CD, PIK3CG, PIKFYVE, PIM1, PIM2, PIM3, PIP4K2B, PIP4K2C, PIP5K1A, PIP5K1C, PKMYT1, PKN1, PKN2, PLK1, PLK2, PLK3, PLK4, PNCK, PRKAA1, PRKAA2, PRKACA, PRKACB, PRKCD, PRKCE, PRKCH, PRKCI, PRKCQ, PRKD1, PRKD2, PRKD3, PRKG1, PRKG2, PRKX, PRP4K, PTK2, PTK2B, PTK6, RAF1, RET, RIOK1, RIOK2, RIOK3, RIPK1, RIPK2, RIPK4, ROCK1, ROCK2, ROS1, RPS6KA1, RPS6KA2, RPS6KA3, RPS6KA4, RPS6KA5, RPS6KA6, RPS6KB1, SBK1, SGK1, SGK2, SGK3, SIK1, SIK2, SLK, SNRK, SRC, SRMS, SRPK1, SRPK2, SRPK3, STK10, STK11, STK16, STK17A, STK17B, STK24, STK25, STK26, STK3, STK32A, STK32B, STK32C, STK33, STK35, STK36, STK38, STK38L, STK39, STK4, SYK, TAOK1, TAOK2, TAOK3, TBK1, TEC, TEK, TESK1, TGFBR1, TGFBR2, TIE1, TLK1, TLK2, TNIK, TNK1, TNK2, TNNI3K, TRPM6, TSSK1B, TSSK3, TTK, TXK, TYK2, TYRO3, ULK1, ULK2, ULK3, VRK2, WEE1, WEE2, WNK1, WNK2, WNK3, WNK4, YES1, ZAP70
Column: jm3c00155_si_002.xlsx-KINOMEscan_scanMAX_panel-Entrez_Gene_Symbol
Caption: jm3c00155_si_002.xlsx

Paper: PMC10150366
